Source: Rummagene, which extracts columns of genes from supplementary tables. Genes are given as human symbols even where the study used another organism, and not in the table's order.

Genes (42): TUBB4B RPL4 HSPA1A TUBA1B HNRNPA1 DDX3X KRT10 NUCLEOLIN ACTC1 KRT2 RPL6 HSPA9 KRT1 USP10 PABPC4 TUBA1A HSPA8 ILF3 TUBB2A KRAS ATP5F1A TUBB YBX1 G3BP1 HNRNPA2B1 MYH9 SFPQ KRT9 TUBB4A PABPC1 MCM7 ENO1 LARP1 HNRNPK HSPA5 DDX5 ACTG1 MYH10 HNRNPH1 YWHAZ FUS G3BP2
Column: mmc1.pdf-0-Gene_names

Genes (44): HNRNPH2 MCMBP MYH14 LDHA MYL6 RACK1 PCBP2 SRSF1 ALYREF MCM6 U2AF2 RBMX MCM4 RPL12 DHX30 TUFM HNRNPA3 NONO TSLIG3A KRT5 HSP90AA1 HSP90AB1 DBN1 PCNA H4C1 RPL18 RPL8 MTHFD1 RPS3A EEF2 DDX17 RPL10 YWHAQ TAF15 RPLP0 CCT3 YBX3 H2BC12 IPO5 CCT5 YWHAE XRCC6 TUBAL3 IGF2BP1
Column: mmc1.pdf-1-HRNR

Genes (43): IPO7 LDHB SYNCRIP DDX1 RPL23 CCT6A HSPD1 XRCC5 YWHAB TRA2B PCBP1 ILF2 RPL24 NPM1 RSL1D1 SRSF2 HNRNPC RPS14 ELAVL1 RPS4X RTCB ALB GRWD1 RPL7 H1-2 C1QBP CCT4 SERBP1 SSB KRT16 RPL11 HNRNPM KPNB1 RPS8 RPS6 RPL10A KRT8 RPL23A SRSF7 ZCCHC3 EIF4A1 PLBD2 PRPS1
Column: mmc1.pdf-2-IGF2BP3

Genes (44): TFG SERPINH1 ABCF2 RPS5 PDIA6 RPS12 FMR1 RTRAF RPS2 SRSF9 EWSR1 RPS15A COPB1 PTBP1 EIF4G1 KPNA2 MYBBP1A PPP2R1A TXN CCT8 THRAP3 HNRNPA0 GNL3 CASC3 HNRNPAB RPL30 XPO1 RPL26 RPS11 TRAP1 RPS3 RPL7A RPS20 RPS24 CSE1L IGF2BP2 PGAM5 PRKDC RTCA CAND1 EEF1A1 ACIN1 RPL15 AHSA1
Column: mmc1.pdf-3-ATP5F1B

Genes (44): CBS RPL31 RUVBL1 C3 HNRNPR SSR1 KHDRBS1 SNRNP70 RPS16 NOP58 SRSF4 RBBP4 FGB CCT2 EEF1G TOP1 H2AC4 RAN PSMC3 RPL21 PARP1 CUL4B VDAC2 MATR3 BCLAF1 HNRNPUL1 HNRNPL SNRPB RPL14 SRP14 NCBP1 MAP2K2 HNRNPF ISYNA1 RPS27A RPLP2 EPRS1 RPL18A RPS7 TPM3 RPL27A RPL13 RPS9 SRSF5
Column: mmc1.pdf-4-CTPS1

Genes (43): HPRT1 RAB5C TNRC6B CAPZA1 ZNF207 RPL3 PSMC4 RPS26 TCP1 P4HB SLC25A31 ERH RPS23 DAXX RANBP6 EEF1E1 SRP9 RPL27 LOC102724594 CANX TPM2 RPSA ARF4 C1QB C1orf35 DNAJA2 FAU RPL29 DSP PGM3 HYOU1 SRP72 SNRPD3 EIF4A3 RPL17 SRSF3 RHOA FLNC KHSRP DDX39B MCM3 GAPDH RPS18
Column: mmc1.pdf-5-STAU1

Genes (40): TIMM44 NSUN2 HEATR3 HNRNPDL GARS1 PSMA4 PHGDH SRSF10 MRPS27 CBLN1 SF3B1 RPL28 CHTOP ATXN2L VIM PRPSAP2 MAGOHB CDK13 MYO6 PURA RPL9 XPO5 CDC123 SLC39A7 FARSB FARSA CLTC H1-10 TIMM50 UPF3B HELZ2 MAIP1 TP53 NAMPT HCN2 RUVBL2 IPO4 SNRPA RPLP1 RPS13
Column: mmc1.pdf-6-THOC2

Genes (45): CHRAC1 SLC25A11 EIF2S2 HNRNPU HSPH1 PATJ RPL32 SAP18 SHQ1 RPL34 LUC7L2 FAF2 TOMM70 CAPRIN1 SLC3A2 RPL13A MRM3 NIT2 BZW2 NCAPH RRP1B SF3A3 BUB3 PPP2R2D KRABD2 RAB6A ATP5F1C PRDX1 HNRNPD SPTBN5 IARS1 MAP2K1 RPL36 HK2 RNPS1 H3C1 PPIA PRDX6 TUBG1 MARS1 AIMP2 UQCRC2 PDCD2L LMNA RPL35A
Column: mmc1.pdf-7-OTUB1

Genes (9): CPSF7 RPL35 APOE ENPEP CFP COPG1 RPL36A DYNLL1 VN1R5
Column: mmc1.pdf-8-RARS1

Genes (51): PPA2 STK4 YTHDC1 EIF4G3 VAT1 CASC3 RBBP6 NCBP1 DDX56 QARS1 PPIG NCOA5 GEMIN4 TBL2 SPATS2L TRIP12 RACGAP1 ANKRD28 TOP3B ZNF629 DHX37 MYO9A SRSF4 RBM34 BUD13 PRRC2A CLK2 CENPV GSK3B TDRD3 ATP6V1A MRPS7 ELP1 ZNF22 RBM4B MRPL21 TRA2B DDX31 COPA MAPK1 AGO2 CTCF USP10 PTCD3 SPTY2D1 PPP6R1 SRSF5 TNRC6A CPNE3 NFX1 NOC3L
Column: mmc1.pdf-10-Gene_name

Paper: PMC12827889
